Paper: PMC5007497
Gene lists read by software from the paper's tables and supplementary files (Rummagene). Names were converted to human gene symbols, whatever the organism studied; row order is not kept.

Column: srep32474-s1.xlsx-TableS3-Gene_list_Training_dataset
Caption: Supplementary Information
Genes (126): ABCB1, ACTA2, ADGRB1, AIFM2, ANLN, APAF1, APC, ARID3A, ATF3, BAX, BBC3, BCL2L14, BCL6, BDKRB2, BID, BIRC5, BNIP3L, BTG2, CASP1, CASP10, CASP6, CAV1, CCNG1, CCNK, CD82, CDC25C, CDKN1A, CHMP4C, COL18A1, COP1, CRYZ, CTSD, CX3CL1, DDB2, DDIT4, DDR1, DKK1, DNMT1, DUSP1, DUSP5, EDN2, EEF1A1, EGFR, EPHA2, FANCC, FAS, FDXR, GADD45A, GDF15, GML, GPX1, HGF, HIC1, HRAS, HSP90AB1, HSPA8, HTT, IER3, IGFBP3, IRF5, KRT8, LGALS3, LIF, MAD1L1, MDM2, MET, MLH1, MMP2, MSH2, NDRG1, NLRC4, NOS3, ODC1, P2RX6, PCBP4, PCNA, PERP, PIDD1, PLAGL1, PLK2, PLK3, PML, PMS2, PPM1J, PRDM1, PRKAB1, PTEN, PTK2, PYCARD, RABGGTA, RB1, RGCC, RNF144B, RPS27L, RRM2B, S100A2, SCARA3, SCD, SCN3B, SERPINB5, SERPINE1, SESN1, SFN, SH2D1A, SLC38A2, STEAP3, TAP1, TGFA, TIGAR, TNFRSF10A, TNFRSF10B, TNFRSF10C, TNFRSF10D, TP53, TP53AIP1, TP53INP1, TP63, TP73, TRIAP1, TRIM22, TRPM2, TSC2, TYRP1, UBD, VCAN, VDR

Column: srep32474-s1.xlsx-TableS3-Endeavour_Top50_ranking_genes
Caption: Supplementary Information
Genes (50): AGTPBP1, ANKHD1, APC, AXIN1, BAG3, BBC3, BCAP31, BTG1, CASP8, CCND3, CD2AP, CDC20, CDK9, CUL4A, DCC, EIF5, EPHA2, EXO1, FGFR2, FGFR3, FN1, FOXO3, FZR1, HSPA8, ING4, ITGAV, KHSRP, MAPKAPK5, MMP2, MNAT1, MXI1, MYBL2, MYCBP2, NHERF1, PAK4, POLD1, PPP1R13L, PRKCA, PSMD1, RFC1, RUNX1, RUVBL1, SEC31A, SOS1, STAT3, TCF7L2, TLN1, TNC, TP53, VCP

Column: srep32474-s1.xlsx-TableS3-ToppGene_Top50_ranking_genes
Caption: Supplementary Information
Genes (50): ABCC4, ASNS, AXIN1, BAG3, BCAP31, BTG1, CASP8, CCND3, CDC20, CDK9, CTSH, DCC, DHFR, ELP2, EXO1, F2R, FGFR2, FGFR3, FN1, FZR1, HNRNPK, ITGAV, KIFC1, MMP9, MSH3, MYBL2, OGG1, PIK3CD, POLE, PPP1R12A, PRKCA, PRNP, PSMD1, PSMD12, PTGS1, PTPN22, RAD18, RAD54L, RFC1, RPS6KA4, RUNX1, RUVBL1, SOS1, STAT3, TCF7L2, TFAP2C, TOP2B, TYMS, UBE2D1, VCP

Column: srep32474-s1.xlsx-TableS5-Gene
Caption: Supplementary Information
Genes (101): ACP6, APC, ATRN, BAG3, BBC3, BCAP29, BCAP31, BCCIP, BRD4, BTG1, CAB39, CASP8, CCDC102A, CCND3, CDC20, CDC42BPB, CDH19, CDH7, CDK9, CDKL5, CDV3, CHSY1, CNEP1R1, COL4A5, CTSH, CUL4A, DAG1, DCC, DHRSX, EIF5, EPHA2, EXO1, F2R, FARS2, FBXW5, FGFR2, FGFR3, FN1, FOXO3, FSTL4, FUT8, FZR1, GART, GPATCH1, HSPA8, ITGAV, KCNK10, KCNK9, LNX1, MAPKAPK5, MMP2, MNAT1, MTMR9, MYBL2, MYCBP2, NECAB2, NEDD9, NFATC1, NHERF1, PACRG, PACRGL, PADI2, PAK4, PIK3CD, PLPBP, POLD1, POLE, PPP1R12A, PPP1R13L, PRKAR1B, PRKCA, PRR16, PRUNE1, PSMD1, PSPC1, PTGS1, RAD54L, RAP1GAP, RFC1, RUNX1, RUVBL1, SLCO2A1, SOS1, ST13, STAT3, STOM, TBC1D16, TBL1X, TCF7L2, TFAP2C, TMEM65, TNC, TOP2B, TP53, TYMS, UBAP2L, UBE2D3, VAPB, VCP, WNT3, YIPF6
